Paper: PMC5679359
Source: Rummagene, which extracts columns of genes from supplementary tables. Genes are given as human symbols even where the study used another organism, and not in the table's order.

Column: 12951_2017_Article_312.nxml--Cell_response_pathway
Caption: as the normalizer reference gene using a 96.96 dynamic chip array as described previously [**1**]  High-throughput qRT-PCR of NHBE cells treated with CdSe or InP QDsCdSe-MUADNA damageGADD45ASFNDNA repairBRCA2XPCMitochondrial function and repairCYP1A1CYP1B1DHFRUCP1Proliferation
Genes (8): UCP1 CYP1B1 GADD45A SFN CYP1A1 DHFR XPC BRCA2
